Source: Rummagene, which extracts columns of genes from supplementary tables. Genes are given as human symbols even where the study used another organism, and not in the table's order.

Genes (17): ARSA, CPT1C, MAG, ABCD1, REEP1, SERAC1, GALC, ZFYVE26, ATP13A2, FA2H, AP5Z1, DDHD2, PLP1, SPG11, SPAST, PLA2G6, GJC2
Column: fnins-14-00074.nxml--Gene

Paper: PMC7059351
